Paper: PMC10659624
Gene lists read by software from the paper's tables and supplementary files (Rummagene). Names were converted to human gene symbols, whatever the organism studied; row order is not kept.

Column: medi-102-e35957.nxml--Gene_symbol
Caption: Betweenness Centrality median, and Closeness Centrality median of the PPI network, which were 33, 0.01047549659**2**  Characteristics of the 12 hub geneRXRARELAESR1MAPK1TNFVEGFAMAPK14IL6CDK1IL1BRB1PPARG
Genes (12): VEGFA, RELA, IL1B, MAPK14, CDK1, ESR1, MAPK1, RXRA, TNF, IL6, PPARG, RB1
